Paper: PMC12489013
Source: Rummagene, which extracts columns of genes from supplementary tables. Genes are given as human symbols even where the study used another organism, and not in the table's order.

Column: 44318_2025_533_MOESM7_ESM.pdf-1-NDUFS1
Genes (62): ATP5MK, COX4I1, COX5A, COX5B, COX6A1, COX7A1, COX7A2, COX7A2L, COX7C, COXFA4, CYC1, MT-CO1, MT-CO2, MT-CYB, MT-ND1, MT-ND2, MT-ND3, MT-ND4, MT-ND5, MT-ND6, NDUFA10, NDUFA11, NDUFA12, NDUFA13, NDUFA2, NDUFA3, NDUFA5, NDUFA6, NDUFA7, NDUFA8, NDUFA9, NDUFAB1, NDUFB1, NDUFB10, NDUFB11, NDUFB2, NDUFB3, NDUFB4, NDUFB5, NDUFB6, NDUFB7, NDUFB8, NDUFB9, NDUFC2, NDUFS2, NDUFS3, NDUFS4, NDUFS5, NDUFS6, NDUFS7, NDUFS8, NDUFV1, NDUFV2, SDHA, SDHD, UQCR10, UQCRB, UQCRC1, UQCRC2, UQCRFS1, UQCRH, UQCRQ

Column: 44318_2025_533_MOESM7_ESM.pdf-2-RTN4IP1
Genes (56): ACAD9, COA1, DMAC1, ECSIT, FOXRED1, MT-ND1, MT-ND2, MT-ND4, MT-ND5, MT-ND6, NDUFA1, NDUFA10, NDUFA11, NDUFA12, NDUFA13, NDUFA2, NDUFA3, NDUFA5, NDUFA6, NDUFA7, NDUFA8, NDUFA9, NDUFAB1, NDUFAF1, NDUFAF2, NDUFAF3, NDUFAF4, NDUFAF5, NDUFAF6, NDUFAF7, NDUFB1, NDUFB10, NDUFB11, NDUFB3, NDUFB4, NDUFB5, NDUFB6, NDUFB7, NDUFB8, NDUFB9, NDUFC1, NDUFC2, NDUFS1, NDUFS2, NDUFS3, NDUFS4, NDUFS5, NDUFS6, NDUFS7, NDUFS8, NDUFV1, NDUFV2, TIMMDC1, TMEM126A, TMEM126B, TMEM70
